Paper: PMC11799530
Gene lists read by software from the paper's tables and supplementary files (Rummagene). Names were converted to human gene symbols, whatever the organism studied; row order is not kept.

Column: 12276_2024_1380_MOESM1_ESM.xlsx-DEG_KD_PC-Ensembl_ID
Genes (1414): WDSUB1, TRMT2A, SAMD11, TAMALIN, MEIS1, ST14, SLC7A9, SRF, HSPH1, EHHADH, ARMH4, FNDC5, ITPRIPL1, NR2F2, USP18, SASS6, ARSD, REG4, TAPBPL, RIMOC1, LDLRAP1, DNPEP, POLQ, EIF4A1, SFMBT2, CRYL1, ZNF354A, TM4SF4, PPP2R5B, NXPH3, FHDC1, ROBO3, IFNGR2, GHRH, FMO5, NRGN, ZBTB26, SIX2, KCNQ3, PTGER3, OSBP2, HAP1, SGCD, PTGS2, ADGRA1, BBS12, CLMP, GPX2, CMPK2, TGFB1, DHX32, RPIA, PRSS23, RNPEP, RIMKLA, NOTCH4, SLC7A11, SLC38A3, JAG2, SESN1, ZFAND4, ACSL1, DVL2, FGB, HMGCS2, GLRA3, TFAP2B, C15orf61, CCDC198, CBLN1, ADK, VWA5B1, ANKRD50, ADPRH, OR13A1, FAM53B, RAMP1, SACK1B, SERTAD1, S100A10, DHRS7B, SERINC5, CDH1, VWA1, CITED4, CLDN18, SLC1A1, PRKAA2, NDRG1, BCO1, STK4, MARS2, PLCD3, MAB21L4, NUMBL, FAM167B, ZNF501, FOXD2, BACE2, NECTIN2, ADGRG5, ENAM, RAD9A, STC1, TLDC2, NCR3LG1, KIAA0319, MYL12A, FOXN4, MPP3, FXYD2, CNOT8, ASAP1, TBKBP1, SLC39A10, CAPN5, GPR153, PNMA6A, ULBP1, PRR15, RBP1, DPF1, TRPM7, KCNJ16, EEF2, SRPX, ALDH1A2, TRANK1, DNAH6, ITIH1, TXNIP, FTCD, GUCY2C, KCTD9, CCDC8, TMEM176B, ZNF618, TGIF1, NFATC4, ZNF341, YBX2, PDE4B, MYBPC2, C3orf70, GREM1, MMP11, FDXR, COMP, BOLA3, PRPF40B, ZDHHC15, CSPG5, ATF3, BCAS4, CHRM3, TBXAS1, ENPP1, ESPN, SOCS5, TMED6, C3orf80, FKBP10, IL1RAP, DNAH14, CEMIP2, ADAM19, ANKRD18B, PBXIP1, PRRG4, CIMAP3, OSTM1, MASP2, MPDZ, RET, PROCR, PLPP5, HSPA2, IFI35, SGMS2, NARF, RCBTB1, NAAA, CORO1A, GRM8, SIPA1L2, RABGGTB, SLCO5A1, CATSPERG, IGFBP5, HSD17B8, PLPPR5, CLU, NEK3, SLC38A7, CSGALNACT1, HPCA, LMO1, IL20RA, RAPGEFL1, DHFR, ARMH1, GRAMD1C, ST3GAL6, TM7SF2, BICDL2, TMTC1, SDSL, OPCML, PER2, MTRF1, UCP2, HSPG2, RAB27B, ATF6, RCBTB2, HTATIP2, MAF, UNC80, SULT1A1, ID2, BCS1L, TOGARAM2, SCTR, HGD, ASMTL, RXRG, SOX2, FZD6, CIBAR2, GALNT12, SLC16A9, IL3RA, PAX4, CIMIP2B, SLC9A5, DYNLL2, DTX3, TTLL6, ZBTB37, CFL2, HERC5, KREMEN1, LPAR6, SLC39A8, COQ3, SPEG, PYROXD1, SAT2, VGLL4, CRISPLD1, MMP15, NINJ1, QSOX1, PRR5, TCN2, CREB1, PSMB8, RIN2, KPTN, EPHA4, PRKCG, PRSS21, PIR, S100A4, MROH8, UAP1L1, TLN2, ARSK, KLHL24, COA6, LRP4, NPHS1, CAT, B3GALNT1, ADGRV1, LY6E, CAMK1D, CAPN8, RHOQ, ADM2, CCDC154, COXFA4L3, RCOR2, TIMP1, TLE6, TCIRG1, DUSP6, KIAA1614, RDH10, CAVIN4, BDH2, PIGH, FAM135B, ADH6, TUNAR, TEAD4, USF3, CNGA3, MACROD2, FKBP14, RUNX1T1, NSG2, SNX32, C1GALT1C1L, ANXA13, PGBD1, ARHGDIB, PCDH10, H4C9, NRIP1, DIPK2A, EGFL7, PHETA2, SNX8, PPP2R2C, PER1, ERICH5, PTMS, GLIPR2, HUNK, RHBDF1, C17orf75, NEDD4L, IGF2R, C1orf115, SPON1, RTN4RL1, PLA1A, DOCK10, SLC35D3, ADCK5, TFF3, WSB2, STOX2, ENDOD1, ENPP2, PALM, ANKRD33, JAKMIP2, IRF2BP2, SWT1, ZG16B, PRXL2B, STRA6, PCDHAC2, CYS1, CFAP65, SHISAL1, STX10, KLF15, CNTNAP2, IGSF9B, TPK1, FOSL2, FAM111A, FRAS1, ZNF441, HSPA8, CNTN4, EPHA8, PPP1R13L, CAMLG, TOMM20, COL4A5, TMEM72, CSRP1, DNAJC18, CD14, COL6A2, SIDT1, PCSK1, DSC2, ZBTB1, NRP1, ZBTB22, ESPNL, TMEM98, PSD3, ARMCX1, IRF1, IGFALS, MAFB, SLC23A1, SOWAHB, ERF, LAPTM4B, LZTS3, MRAP2, ASCL2, IL17RB, NEB, KCNJ8, H4C16, FECH, NBAS, NQO1, GAS2L1, CHODL, TCAF2, CPNE4, FAM181B, OTUD3, ATP6V1C1, STAP2, PRODH2, SLC16A12, APOA2, SFTPD, CDH10, SMAD9, CCDC85A, ATP7A, KCNC2, LFNG, PLEKHO1, CCDC121, SLC35D2, CRISP2, PROM1, HSPA1A, RASGRF1, KY, SERPINB9, GRAMD2A, MFAP2, TMEM170B, COG4, SDR42E1, MAK, RIGI, CLEC4F, SLC7A2, NDRG4, EIF2S3, NAF1, GAB2, PEG10, RRM2, ESAM, TMEM45B, NR1D1, CLSTN2, PODXL, FOXA2, CNKSR1, HSPE1, CYFIP1, KCTD13, ITPKA, LRRN1, SACK1E, APOH, INSIG2, NEU4, TRMT9B, GRIA4, CLN3, CHST11, TMEM220, DPY19L3, KCNN3, ABCC3, CLDND1, G0S2, TNFAIP2, GEM, NDUFC2, FA2H, MAGI1, EMB, PTGR1, SPACA4, KANK1, SLC6A4, RIPOR3, CACHD1, STAC, SCIN, ENTPD3, CRYGD, VSIR, MYO10, TPSG1, GJC2, TSHZ3, LRIG1, ENTPD6, GALR2, SLC27A3, CXXC4, TAF9, FKBP9, ALG14, ZSWIM4, ZSCAN26, HDDC3, TPP1, BCL2L12, MYBL2, F5, MTFR2, TMCC2, ICA1L, CAMK2B, ZNF337, NAGPA, TXNDC16, GALNT7, PLPPR4, NAMPT, DKK3, BCL2L10, ZBTB46, SP2, TAF6L, MEGF8, ATL1, ADAP1, SPATC1L, SPC24, IFTAP, TNFRSF21, NOL3, MYO15B, PFKFB2, SERPINA6, TEX15, KLF4, GTPBP6, RAB11FIP2, NXPH4, TCHP, MAP1A, ACE, SLC41A3, DGAT2, RAB37, STX1A, CDKN1A, SLC25A53, ANXA6, EMG1, SLC4A8, PARPBP, AKR1C3, APBB3, GARIN1A, H1-2, KDELR3, SCN7A, OAS3, GDF9, IRX2, TNFRSF12A, AGPAT2, SHISAL2B, STK32A, ZNF703, ZNF232, ADGRG2, CTNNBIP1, SIX6, NR0B2, COL9A3, AQP7, ARL4C, DAB2IP, SOX13, NCMAP, PANK3, DCAF4, NR1D2, PLA2G4E, SLC27A5, SMAP2, SLC43A2, ECEL1, CRYZ, RADIL, DNAAF5, EGR2, SLC22A17, ITGA6, APOL6, FER1L5, KNDC1, SIRPA, PLD6, NPTXR, HEXA, TMIE, CREBRF, GJB1, DDX60L, WNT9A, TLL2, GNPDA1, RNF186, PODN, MB21D2, DENND2D, LAMA5, XXYLT1, SLC12A8, RDM1, SGK2, HDAC8, C19orf12, SLC16A3, MMP14, LGALS2, FMN2, P3H3, H1-0, SAMD4A, IGDCC4, XK, DECR1, GALM, CYRIA, S100A13, ZNF518B, MYORG, CBX6, CPQ, SLC6A2, ST6GAL1, RTN4RL2, ERBB2, JUN, NPY, ZMAT1, SVIL, TTC5, MAGED1, H2AC25, B3GNT8, CCDC144A, MGAM, UBALD1, PRPSAP1, UBXN8, MZT1, EPM2A, WDR81, CABP7, ATP6V1D, XYLT1, RAB3IL1, C21orf91, ADAM12, NSMCE2, ZBTB12, GCNT3, ACP2, ETV6, SLC2A4RG, SLC15A1, SLC8A3, IMPA2, TMEM51, LOC728392, PSAT1, ST8SIA3, MCOLN1, C9orf40, LRRK1, RASL11A, ARRDC4, IGFBP3, MTARC2, NIBAN1, COMMD1, ZNF619, MXD3, FEV, EPOP, GPR161, CCDC187, NUDT7, NPR2, FRAT2, CACNG4, HAAO, ZNF700, CMSS1, KLKB1, CDCA7, WBP2, USP44, TMTC2, LCN12, CORO6, SLC9B2, FAAH2, TMPPE, PIWIL2, WNT5B, ANXA2, RAI2, TMEM192, SHOX2, IL22RA1, DYNC1I1, SLC18A2, HSD17B14, VTN, AGAP9, CD44, GLCCI1, COL7A1, SERPIND1, LYN, ZBTB42, F3, NTNG2, DXO, APBB1IP, SH3TC1, C2CD4A, NPR1, RHBG, EFNB1, CHL1, EPHX2, TTBK1, THUMPD2, ERMN, MGAT4B, CHGB, C1orf226, SNX30, INPP5E, TEF, MFSD6L, TLE2, IL1R1, NEU1, ITGA3, F10, ANO4, CTSC, TMEM126B, KCNAB3, CLMN, DUSP4, BCAT1, DAB1, SYNM, SCML1, HNF4G, MFAP4, TRIM29, KIAA1549L, ENDOV, CACNG5, TK1, EGR3, AMDHD2, PLD1, TMOD1, MBOAT1, MDH1B, SERPINA1, DTX3L, DUSP9, TIPRL, MARCHF5, H3C6, DRG2, MAPK8IP1, SLC39A5, NT5DC2, ADAMTS9, NKX6-1, PLA2G4A, ARMCX4, KLF11, CDKN2D, MTHFR, MDGA1, PCDHGB5, PPIC, JAK3, PLCH2, CBARP, GDAP1L1, ACKR2, BOK, TUFT1, ZNF471, DVL1, SDC4, TRMT10A, HECTD2, DAPK2, TACC1, CEACAM1, GPRIN2, RAB3A, CRIP2, SQOR, FAM13A, PNPLA7, MFSD6, ABAT, ALOX5AP, CDH23, ALCAM, CCDC78, FGFR3, CYP4F3, CX3CL1, TMEM147, PDLIM4, SPATA25, ZNF333, COA7, FAM131B, LINGO1, CEP120, NUAK2, WDR31, GSAP, SYT4, TMPRSS6, DDIT3, ATG10, LARGE1, CDCA3, ZNF488, EPHB1, SYBU, S100A11, HAGHL, ACSF3, ILDR2, ADAMTS5, GADD45A, DOK6, TCF4, DTX1, PPP1R14C, MAOB, ZNF565, SULF2, CCNG1, SCN9A, UQCC3, SLC6A15, ZNF662, PDGFRL, GSN, SLC7A14, WASHC2A, TTC34, GUCY1B1, PLA2G4F, HSD11B2, ATL3, S100A6, RRAGB, PIGZ, PM20D1, TMSB15B, DHRS4, CRIM1, SNX9, SMAD3, MYOM3, GPR179, PRR29, ID4, CHST8, NHERF4, CRYBG3, DUSP1, KLC4, LAMB3, FAT4, SAT1, SPRED3, RNPC3, VPS26A, GRIA3, PFKL, TTC39C, PSD4, TAPBP, SYTL5, RETREG1, FGFBP3, GNA13, MGAT3, E2F2, VPS8, PTK6, EMP2, PTCHD4, SSRP1, SLC32A1, TM4SF5, FMNL3, ADGRB2, FGFR1, OLFM1, WDR47, GAREM2, S1PR2, MYCBP, DNMBP, SNCAIP, CREB3L1, GCH1, UGT2B11, HPS6, TSPAN33, BAALC, ZBTB3, ATP8B1, ABCC8, AKR1C2, FRMPD4, SLCO2A1, CHD3, SLC44A3, IFT46, NEFM, PCDH17, ANKRD12, FOSB, KCTD6, SMG1, INSYN1, ZNF704, SYNE3, KCNC4, MAFG, SH3D19, CDHR5, TOR4A, HTR1D, SLC45A1, FOXO6, SCRT2, ZIK1, PKLR, HS3ST3B1, GRM4, SERPINF2, CERKL, DEGS2, MLST8, MOXD1, FSTL4, C8A, TMEM79, ARID5A, NFAM1, GAMT, AIF1L, DDX25, MYO1H, OVCH1, ATP6V0B, MYC, TAS1R3, PAH, FKBP11, PLXNC1, CYP4F12, CSKMT, LRRC3, CES4A, LRFN4, SLC38A2, OCA2, C2orf72, PLXDC2, OLIG1, OTOGL, GALNT16, KCNT2, SDF2L1, PTGER2, EIF2A, AOX1, ST3GAL1, CDYL2, SRD5A3, THAP2, WIPF1, COQ8A, ANKRD6, YJEFN3, CLN8, DLL1, RARRES1, TMEM70, UBTD1, HCN1, RRAGC, TAP2, NLE1, AMN1, STK3, KANTR, CD36, PALM2AKAP2, ST3GAL5, NALCN, ZNF385D, MAFF, TTC32, GAST, ZFP36, GPNMB, PRKAB2, LRRC56, ABCC6, TSPAN32, UNC5A, HMGCLL1, CD9, IL17RC, EIF3E, CFAP184, CCDC33, TFCP2L1, SCARA3, TNFSF10, GSTM1, AK7, SOAT1, CDK6, MLLT3, PTPRF, VSIG10, GSTCD, ESRRG, BRI3, SDC3, ORAI3, PACSIN3, AGMAT, GPR142, PDE1A, LAMB2, LDLRAD1, GSTO2, DACT1, ASPH, ZNF470, CHMP2B, CPNE9, CHKA, HPS1, OSGIN2, STC2, CCDC34, NOP53, ID3, POU4F2, SLC29A1, FAM149A, ERAP2, FOS, BBS5, BHLHE40, BTBD17, MSS51, PCDHGB4, SLC25A40, FMN1, DGKG, TNS1, SPSB4, BACH2, GPM6B, ANXA9, METTL4, FBXO46, CDH24, ACTR3C, FTL, CHRNA1, AMDHD1, CCDC136, ARRB1, PACC1, KHK, MMP2, USP51, SLC37A4, ELMO3, PAQR6, CIART, CREG1, CNKSR2, CLBA1, LYSET, SCT, FOXA1, ZBED3, CAPSL, ACSL4, SMLR1, CLCN6, BLOC1S3, ULBP2, INSR, TMSB10, ARSL, SPRY4, SUPT3H, SLC40A1, TMEM229B, PRR22, TP53I3, INPP4B, IGSF1, CFAP43, C11orf87, HSPA1B, IGFBP4, IL1R2, ZNF165, RXFP3, SLC25A6, IQSEC2, ZFYVE28, GTPBP3, SLC35F1, C4orf46, AGFG2, KLHL41, FAM114A1, JAKMIP1, ZNF496, IL34, LRRC75A, PDP2, NKAPL, FAM81A, P3H4, PANX2, CACNA2D3, KCTD16, ACADVL, STK32C, TGIF2, C11orf21, WASHC2C, ALDH5A1, CASKIN1, TMEM54, PRRT3, ZNF669, CARMIL2, GLT8D2, ID1, OAT, FNIP2, AK6, TMEM26, SEL1L3, GAB1, KLF6, MYO7A, PDCD5, SORBS1, TNR, ETV5, ENTPD2, TENT5B, MAPK3, BRSK1, FBP1, DMTN, GLB1L2, HRK, ZBTB2, DOCK5, ANTXR1, CNFN, SPINK5, DNASE2, PLAAT3, EHD3, SMCR8, GPR160, PAQR8, LIN28B, APOBEC3F, AP5Z1, LMCD1, PXMP2, SEMA4G, MRO, PDZD2, SNX16, SCGB2A1, LIN7A, LYPD3, FRMPD1, RUNDC3B, SLC4A10, NACC2, SDCBP, IFT56, TDRD3, SLC17A5, LMNA, TP53INP1, GLMP, MYLK, LYNX1, KCNS3, GPR27, LIG3, HCN2, PFKFB4, MNMIP1, MAPK10, MAP3K10, KCNMA1, G6PC2, COL18A1, CACNA1F, PPP1R3F, FMNL2, SPART, LMO2, SLC22A11, MMP17, REPS2, ZDHHC12, CNNM1, TMEM86B, MFGE8, EPS8L3, STAMBPL1, KCNJ11, FAH, PEX5L, CLCN7, KIRREL3, CNTNAP3B, TMEM123, METTL21A, KALRN, PSTPIP1, CAVIN3, DACT3, TUBB6, CERCAM, SLC6A17, LAMTOR3, ANTXR2, FOXB1, TRIM14, STAG3, KYAT3, KCNC1, CPNE2, TRMO, NPNT, TM6SF2, DDC, PPP1R1A, UTP25, ZFTA, PCP4L1, PLLP, PGBD4, SLC45A2, ME1, TNFRSF14, SMIM29, KDM6B, HSBP1L1, ENOSF1, CPNE7, BHLHE41, ARHGAP28, TMEM59L, ABCG1, IDNK, HYAL1, PPP1R16A, SLC26A4, CRYBG1, SPG21, MATN2, PIMREG, CDKN2B, ASPNAT, SLC7A4, CHDH, CFHR3, SMIM5, DSCAM, PLK2, ARHGAP29, COBLL1, UBE2QL1, PPP1R14D, TSPEAR, QKI, TIGD7, CHTF18, AMPH, RAD51, ZMAT3, CATSPER2, GLOD5, ELOVL6, REXO5, RHOU, GAL3ST4, GARNL3, REX1BD, BCL3, SETBP1, GPER1, BCAM, RTP5, RIN1, NEK4, ST8SIA5, SLC4A3, LMO7, RAD51B, PNMA8A, CUEDC1, ALDH7A1, PFKFB3, CFAP157, MARVELD1, RIOX2, ACSF2, COL22A1, FCHO2, CMBL, SLC18A3, SCD5, SECTM1, ZNF839, MYH14, GNG4, MYOM1, IFI27L2, TRPA1, ZFYVE26, LIPT1, OSR1, NAB2, AASS, SEMA3A, RASAL1, EIF5A2, CBX4, SH3BGRL2, EPB41L2, DENND6B, CHAC1, PARD3B, DUSP3, FSTL1, SYNGAP1, ETV1, VWCE, SNX3, FOXN3, FOXE1, XPOT, DSCAML1, KRT80, GLTPD2, STK26, MS4A8, TPM2, NLRC5, ITGA11, MSRB2, KLHL35, ZNF850, RIIAD1, BIK, ZNF628, NFKBIB, TSPAN1, AFP, PRR18, CXCL12, DHRS4L2, SCRT1, CTSL, GCNT4, SORBS3, TNFRSF1A, MEIOC, NMNAT2, SHC3, HAL, EMID1, DUS3L, CCDC74A, GUCY1A2, PPP2R2B, PUDP, MTMR11, PLSCR4, TRPM2

Column: 12276_2024_1380_MOESM1_ESM.xlsx-DEG_KD_PC-Symbol
Genes (1379): SCTR, STRA6, ZDHHC15, STAP2, FKBP9, HSPG2, CPNE9, ZNF618, ADCK5, DEGS2, SLC7A9, DKK3, GSTM1, MEGF8, SCGB2A1, PER2, PCDHGB5, WNT9A, AGMAT, MAOB, TSPEAR, SDF2L1, TNFRSF14, BLOC1S3, RTN4RL2, STC1, GDAP1L1, PPP1R13L, CBLN1, CDKN1A, MGAT4B, ZNF232, FAH, CDK6, HAP1, SIPA1L2, PACC1, RASL11A, SLC4A10, SLC1A1, DENND6B, HSPA2, JAKMIP1, SLC6A2, CDKN2B, DDX60L, RIIAD1, UBXN8, SPON1, DACT1, ATF3, RUNDC3B, ARRB1, IGFBP4, ZNF354A, ACSL1, UQCC3, BAALC, LAMB3, GARNL3, ALDH7A1, SLC38A2, GUCY2C, ESRRG, TPP1, PRRG4, BCAM, KLHL24, TRPM2, PAX4, RDM1, PLPPR4, MMP15, IRF1, ID3, MT-ND4L, AGFG2, GPNMB, PLA2G4F, SWT1, EGFL7, AGPAT2, TMEM26, NRIP1, FOXN4, NRGN, SLC7A14, SMG1, SCML1, FOSB, OLFM1, SLC16A12, CACNA2D3, DUSP9, CUEDC1, SCD5, FOXD2, GAST, NR0B2, PRR5, GAL3ST4, UAP1L1, UGT2B11, GSTO2, C3orf80, SH3TC1, SOX2, TMEM70, PTCHD4, IL1R2, MT-CO3, RHBG, KLHL35, KCNAB3, SDSL, SLC38A3, UBALD1, APBB1IP, SCT, ID2, CAPN8, SERPINA1, COMP, TNFRSF12A, XK, CLCN6, CFAP184, CLEC4F, PTGR1, DVL1, ARRDC4, SLC37A4, SLC26A4, MYO10, TXNDC16, SPATC1L, CNGA3, TGIF2, C2orf72, RIN1, STOX2, PXMP2, DOK6, HSPE1, PPP2R5B, UBE2QL1, SLC2A4RG, MT-ND1, CFAP157, OVCH1, TMTC2, ECEL1, NARF, GCNT3, HYAL1, MLST8, MASP2, ST8SIA3, TBKBP1, ADK, CLN8, CDYL2, PLXNC1, EMID1, GLRA3, GNA13, LRRK1, SYTL5, SLC39A8, ZNF385D, XYLT1, CXXC4, NKX6-1, PPP2R2C, PROM1, FMN2, USP51, HS3ST3B1, MT-ND2, FGFR1, B3GNT8, GLOD5, PIWIL2, CD36, RAB3A, DUSP3, CDH24, KYAT3, TCHP, KCNJ11, BDH2, EIF5A2, EPM2A, TAF9, CPQ, SLC12A8, GPR179, SACK1B, RASAL1, TMEM220, PPP1R1A, CHL1, ALDH1A2, BTBD17, ID4, MARCHF5, HMGCLL1, ESPN, C19orf12, IL1RAP, PCDHGB4, H4C9, ZNF341, ARL4C, HAAO, CDH10, ST3GAL6, ZBTB42, GPR153, ZDHHC12, TLE2, FBXO46, MMP17, TEX15, HRK, SLC35F1, KLF6, IFTAP, NAAA, DPF1, EPHA8, CCDC74A, SYNM, ORAI3, RDH10, ANKRD50, RTN4RL1, CERCAM, S100A4, TRMO, CHTF18, CX3CL1, RIOX2, BICDL2, PSD4, TCF4, C1orf115, CITED4, TSPAN32, GLT8D2, JAG2, HAL, CAMLG, PTMS, SDR42E1, GPM6B, TENT5B, TRMT2A, FRAS1, PDCD5, TTC39C, COBLL1, ACE, ASMTL, GARIN1A, OTOGL, OSGIN2, PCDHAC2, CREG1, NOL3, PLPP5, MS4A8, USP44, UTP25, BBS12, KRT80, KLC4, ROBO3, ITIH1, CCDC121, PTPRF, TMOD1, NDUFC2, STC2, ARMH1, APOA2, ACSF3, TMEM72, TTC5, AQP7, HSD17B14, CLU, ANTXR2, ZNF501, ALCAM, PPP1R16A, PRKCG, CAVIN4, ABCC8, LARGE1, SPACA4, PPIC, SERTAD1, PKLR, ELOVL6, POU4F2, FOXO6, NOP53, VWA1, OR13A1, WBP2, CEACAM1, CACNG4, ADGRA1, OTUD3, DAB2IP, COG4, KLF4, FECH, STK3, CFAP43, NECTIN2, TMED6, VTN, DXO, GLMP, LMCD1, APOH, CAPSL, COL6A2, HSPA1B, FOXB1, LAMA5, CHST8, VWA5B1, F5, NPTXR, CCNG1, DGKG, SLC9B2, ZBTB1, SPATA25, CYFIP1, DNASE2, TACC1, CIBAR2, PGBD4, ELMO3, FOSL2, PALM2AKAP2, KLF15, S1PR2, TOR4A, CAVIN3, CD44, PGBD1, DIPK2A, C3orf70, PLA2G4E, SNX8, IL22RA1, HGD, ENPP1, TPK1, TNS1, FKBP11, YBX2, PFKFB2, METTL21A, SLC7A4, CNNM1, KCNQ3, SLC43A2, PRSS23, INPP5E, MT-CO2, RADIL, NBAS, RIGI, ACKR2, IFNGR2, CES4A, GJC2, ZNF700, SERPINB9, METTL4, PLCD3, GSTCD, SLC18A3, SLC39A5, SLCO5A1, C17orf75, CHRNA1, PSD3, SLC6A15, MYL12A, PLK2, RBP1, KLHL41, MAFB, CACNG5, FTCD, KLKB1, SLC16A9, DGAT2, SMIM5, REX1BD, PFKFB3, ITPKA, DENND2D, TSPAN33, PLEKHO1, ADGRG5, MDH1B, TM4SF5, SDC3, DNAH6, HERC5, ZBTB37, CERKL, PHETA2, BCS1L, NPR1, JAKMIP2, NUDT7, TMSB15B, SOAT1, MTRF1, ERMN, F10, CTSC, IGSF1, CMSS1, DACT3, TIMP1, LMO7, MXD3, DAB1, GAS2L1, IL1R1, NUMBL, AGAP9, TRMT9B, IFI27L2, TP53INP1, FOXA2, H3C6, ANKRD18B, CYP4F3, RAB3IL1, GPR27, TMEM229B, PLXDC2, CATSPER2, DOCK5, CLDN18, SLC25A6, LAPTM4B, RUNX1T1, TTBK1, MAGI1, HSD11B2, LIN7A, ATG10, GPR160, ST14, ENDOD1, SPRY4, STK32C, LDLRAP1, NUAK2, CXCL12, PANK3, ZFYVE26, PARPBP, MEIOC, GAB1, WASHC2C, APOBEC3F, ASPNAT, FBP1, MYBL2, CLN3, HCN1, MAPK10, TMEM192, PYROXD1, ADAM12, AMDHD2, ZNF470, FNIP2, GAMT, ABCG1, ADAMTS5, EIF2S3, PCDH17, TSHZ3, ZNF441, SVIL, NR2F2, LRRC56, GALM, CRYGD, FGB, UBTD1, SLC4A8, SIDT1, PUDP, SH3D19, NAF1, MSS51, HTR1D, PSTPIP1, FAM13A, TCIRG1, SLC8A3, BCL2L12, TGFB1, SLC40A1, AKR1C2, MYCBP, PIR, VPS8, FKBP14, MEIS1, PLAAT3, UNC5A, CAT, WDR47, CRYBG1, FOS, PRR29, IQSEC2, TMEM45B, S100A11, SERINC5, PRKAA2, MTHFR, CCDC136, HSBP1L1, ILDR2, NDRG4, ALOX5AP, DPY19L3, GAREM2, ZNF565, MYOM1, GPRIN2, CATSPERG, ZNF839, RNF186, ZBTB22, ZNF662, DUS3L, NXPH4, TCEAL6, RIMOC1, SGMS2, SLC15A1, PDGFRL, DDX25, PCSK1, FMN1, TUNAR, TLL2, LZTS3, GCH1, KALRN, QSOX1, TTC32, COMMD1, RASGRF1, TRANK1, HSPH1, TOGARAM2, CDH1, ARHGDIB, PDE4B, NRP1, SOCS5, NFAM1, SNX9, NXPH3, MFSD6L, IMPA2, ZG16B, FEV, HSD17B8, LCN12, H3C1, TMEM176B, TNFRSF21, WASHC2A, REG4, CCDC34, LOC728392, COA6, DHFR, NINJ1, CCDC85A, MYOM3, ADGRB2, ITPRIPL1, PCDH10, ENAM, RARRES1, SIX2, NEK3, GNG4, SMIM29, FAM111A, BBS5, LIPT1, NKAPL, DNAAF5, RHBDF1, LIN28B, PIGZ, SDC4, SLC7A2, ZNF704, P3H4, GPR142, ZBTB3, MAK, NCR3LG1, MAGED1, MPDZ, SLC35D3, COL18A1, KCNJ16, GSN, SH3BGRL2, STK26, ATL3, GRAMD1C, LYSET, RHOQ, PARD3B, BRI3, ZNF669, USF3, CDH23, SLC27A5, SLC18A2, CYRIA, CASKIN1, IGFALS, MZT1, TMEM123, CDKN2D, OSTM1, MYBPC2, VGLL4, COL9A3, PRR22, KCTD6, CLBA1, KCNT2, F3, KANTR, ST6GAL1, DOCK10, FMO5, CHST11, JAK3, ZSCAN26, KPTN, SMAP2, THAP2, SDCBP, ATF6, TAPBPL, SNX16, PRR18, TTC34, CAPN5, HECTD2, FOXA1, MB21D2, SACK1E, IGF2R, VSIR, SPC24, MYO1H, TFF3, GAB2, EMG1, RIN2, TMIE, GRIA4, CORO1A, ESPNL, TMCC2, FRMPD1, SHISAL1, FAM53B, MAB21L4, PSMB8, ANXA9, CCDC198, PRKAB2, SLC22A11, NALCN, ZBTB46, CHMP2B, IRX2, TEAD4, DNMBP, ASAP1, HUNK, SGCD, EIF3E, GRIA3, NAGPA, CNKSR1, P3H3, MTMR11, KCNC1, VWCE, XXYLT1, SHOX2, DVL2, APBB3, ZNF488, IFT56, POLQ, SCN7A, NAMPT, ZIK1, CIART, DSCAM, NEDD4L, MAP3K10, RAI2, MYO7A, NFKBIB, FER1L5, LPAR6, SHC3, WIPF1, AKR1C3, LINGO1, ALG14, TCAF2, FAM135B, MDGA1, OAS3, CD9, ATP8B1, FAM131B, ST8SIA5, DSC2, HPS6, SORBS3, ZBTB2, ENTPD2, PROCR, ZMAT1, GALNT7, MAF, SYNGAP1, ST3GAL1, PDZD2, SPG21, MFAP4, CPNE4, MT-CYB, CPNE2, RXFP3, HEXA, TMEM79, CD14, BACE2, CRISP2, RAMP1, TLN2, CCDC8, ID1, ACSF2, EPB41L2, KCTD9, PTK6, SASS6, SMLR1, ZBTB12, HPS1, CFHR3, TMEM98, TDRD3, SLC45A1, OAT, ZMAT3, PRSS21, COL4A5, TM4SF4, MARS2, ERICH5, INSR, SYBU, FAT4, FAM181B, PLSCR4, PER1, BOLA3, GRM8, HNF4G, TCN2, PIGH, UCP2, GALNT12, LAMB2, SERPIND1, IL20RA, EGR3, DDIT3, INSIG2, SLC29A1, SECTM1, NPY, AFP, ARHGAP28, TRPA1, TK1, ANKRD33, GADD45A, MTFR2, WNT5B, ZFYVE28, C11orf87, B3GALNT1, ENTPD3, TAPBP, TIPRL, IL3RA, AK7, GJB1, CREBRF, CEP120, OPCML, SLC41A3, CARMIL2, LRRC3, KCTD13, TUBB6, FNDC5, ENTPD6, WDR81, HPCA, PTGS2, TRMT10A, CAMK2B, TM6SF2, ARID5A, GNPDA1, PRPF40B, SAT2, SPSB4, HAGHL, ZNF165, CACHD1, BCL3, CLSTN2, SAT1, SAMD11, TP53I3, MLLT3, AMN1, ABAT, ENOSF1, AOX1, EEF2, NEFM, TFCP2L1, JUN, RAPGEFL1, RCOR2, AP5Z1, PLLP, FHDC1, ABCC3, FAM167B, SLC35D2, TXNIP, SLC22A17, MBOAT1, ZNF619, RETREG1, CDCA3, OCA2, MT-CO1, SGK2, SIX6, MFGE8, GDF9, EPHB1, ZNF703, NHERF4, SIRPA, PLCH2, TLE6, ZNF337, FRMPD4, RAB27B, ETV5, DYNC1I1, SLC4A3, CNKSR2, ABCC6, ZBED3, FSTL4, EFNB1, DMTN, CNTNAP2, AK6, CHRM3, PTGER2, EHHADH, ADAMTS9, TFAP2B, ARMCX4, GHRH, DLL1, GALNT16, MGAM, RABGGTB, AASS, OLIG1, PPP1R3F, ARSD, PRRT3, MFAP2, PODN, GCNT4, SYNE3, SNX32, ARSK, BACH2, ZFP36, DNAJC18, SOWAHB, ARSL, KCNC2, NACC2, NTNG2, PLPPR5, C11orf21, SCRT1, TPM2, GRAMD2A, MAFG, FAM81A, INSYN1, CHGB, TUFT1, TMEM59L, ERF, KIAA0319, TMEM126B, SEL1L3, FMNL2, GTPBP3, TMEM51, RTP5, CHDH, SLC25A53, CFL2, SMAD9, BHLHE41, GLCCI1, MTARC2, DTX1, STAC, RRAGC, SLC16A3, SMAD3, FKBP10, TMSB10, EPS8L3, KIRREL3, SHISAL2B, PANX2, DUSP1, CNOT8, SLC23A1, ARMH4, CDCA7, SLC44A3, H4C1, KHK, DUSP4, ERBB2, KIAA1614, LYN, LRIG1, TGIF1, CNTNAP3B, WDR31, MFSD6, ZNF518B, C15orf61, WDSUB1, ZNF333, BCAT1, ASPH, NQO1, GUCY1B1, REPS2, CNTN4, DTX3, FMNL3, PRPSAP1, SFMBT2, ADGRV1, TMEM170B, STAG3, SULT1A1, RRM2, QKI, RHOU, GALR2, PFKFB4, ITGA11, ACTR3C, CDHR5, TEF, NSG2, TBXAS1, TAP2, TAF6L, NEB, MYLK, TMEM54, SQOR, S100A6, RAD51, ETV1, C21orf91, KDELR3, C2CD4A, ULBP1, RAB37, SPART, PLA1A, TTLL6, ETV6, ERAP2, CRYZ, PBXIP1, THUMPD2, ACSL4, HDDC3, TMEM86B, LRP4, PDP2, PNMA6A, MT-ND3, FSTL1, EIF2A, BCL2L10, USP18, MAFF, DECR1, CHKA, PLD6, TM7SF2, DHRS7B, MYO15B, PAQR8, RXRG, PRR15, PDE1A, CSGALNACT1, ANO4, LRRC75A, LMNA, CMBL, EMP2, FTL, CHD3, PCP4L1, SLC38A7, HMGCS2, STAMBPL1, FGFBP3, WSB2, SCRT2, LYNX1, MRAP2, COQ8A, PPP1R14C, NEU1, GPX2, RAD9A, ADH6, TOMM20, TSPAN1, KCNS3, SAMD4A, NPNT, CRISPLD1, MMP11, OSR1, ZNF850, MMP2, COA7, NLRC5, SCARA3, ARHGAP29, CEMIP2, CHAC1, RRAGB, BCAS4, CCDC144A, PLA2G4A, MROH8, UNC80, ACP2, CIMIP2B, IL17RB, FAM149A, MATN2, G6PC2, PODXL, CORO6, CREB3L1, SNCAIP, RNPC3, STK32A, TMPPE, ZFAND4, CFAP65, MGAT3, SLCO2A1, NLE1, ATL1, IGSF9B, GLIPR2, HTATIP2, KREMEN1, FOXN3, SPINK5, ME1, KCNC4, DHRS4L2, IGDCC4, CIMAP3, LYPD3, DAPK2, NPR2, KNDC1, LMO1, IDNK, GEM, MT-ND6, LRRN1, SNX3, CLCN7, MYORG, PEG10, FOXE1, KCNN3, SFTPD, MT-ND5, SYT4, DYNLL2, SLC32A1, CSPG5, MT-ATP6, CTNNBIP1, ADM2, YJEFN3, SLC6A17, TPSG1, ANKRD6, ITGA6, G0S2, FA2H, MYH14, ANKRD12, TNFRSF1A, ACADVL, XPOT, KCTD16, GREM1, SORBS1, TMTC1, STK4, DCAF4, RIMKLA, NEU4, IL34, TRPM7, NR1D1, KCNJ8, STX10, MNMIP1, KANK1, LDLRAD1, ADPRH, MARVELD1, ST3GAL5, PPP2R2B, NFATC4, PNPLA7, SLC25A40, ANTXR1, LMO2, PLD1, SLC9A5, FAM114A1, EHD3, FRAT2, S100A13, CTSL, ZSWIM4, IGFBP5, DSCAML1, TNR, SLC39A10, EGR2, HDAC8, FGFR3, AIF1L, LRFN4, H4C11, NSMCE2, ESAM, HSPA8, SULF2, KLF11, NR1D2, PRXL2B, PACSIN3, SCN9A, PDLIM4, CYS1, REXO5, STX1A, MAP1A, ZBTB26, RPIA, TNFSF10, CYP4F12, ANXA6, BOK, BCO1, DTX3L, CRIP2, ATP6V0B, MSRB2, MAPK3, BIK, VPS26A, COXFA4L3, BHLHE40, C9orf40, SESN1, TLDC2, H2AC25, LY6E, CBX4, KIAA1549L, DUSP6, CNFN, SLC45A2, GUCY1A2, CCDC78, CSKMT, TNFAIP2, COL7A1, SPRED3, CACNA1F, SNX30, SP2, SLC7A11, ANXA2, IL17RC, PRODH2, NT5DC2, GTPBP6, NDRG1, HCN2, CSRP1, CABP7, PNMA8A, FCHO2, TRIM29, AMDHD1, ALDH5A1, HSPA1A, RAD51B, MAPK8IP1, CHODL, CREB1, DNPEP, MOXD1, CCDC33, PEX5L, NPHS1, DNAH14, ASB3, C8A, LFNG, KCNMA1, IFT46, PAH, S100A10, E2F2, H1-2, PIMREG, PM20D1, ADAM19, CRYBG3, PTGER3, NAB2, CCDC154, GPER1, MT-ND4, KY, CBX6, ANXA13, DHRS4, SLC17A5, MRO, SMCR8, PFKL, GRM4, RIPOR3, BRSK1, TIGD7, GLB1L2, ATP6V1C1, ITGA3, C1orf226, ICA1L, IRF2BP2, NOTCH4, CPNE7, ZNF628, EPHA4, NMNAT2, RCBTB2, ZNF496, CLDND1, PALM, SOX13, OSBP2, ADAP1, COQ3, MCOLN1, TAS1R3, AMPH, EPHX2, IGFBP3, LGALS2, SRPX, GSAP, SLC6A4, CAMK1D, NEK4, CRIM1, EMB, SERPINF2, IFI35, CCDC187, SCIN, SUPT3H, TMEM147, INPP4B, TMPRSS6, LAMTOR3, MYC, NCMAP, C1GALT1C1L, SPEG, CBARP, SEMA3A, EPOP

Column: 12276_2024_1380_MOESM1_ESM.xlsx-DEG_OE_PC-Ensembl_ID
Genes (450): JUN, KLF4, SDHD, FN1, MAOB, FGD6, PARP14, NDUFC2, SNX3, SLCO4C1, POT1, SULF2, C2CD2, GJC2, ATG4C, CAPN5, TMEM45B, MMGT1, CYSRT1, EME2, MSMO1, UBALD1, KCNS3, RNF39, MIEF2, USP44, CBX4, ZNF780A, PSMA1, KLF12, SLC45A2, CHPT1, ATP8B1, CLCN7, ZNF404, KLF6, LIN7A, DPY19L4, GNAQ, IFT46, SERP1, NPRL3, SAMD11, PDE5A, SH3BGRL2, ILDR2, PPP2R2B, MLLT3, ZNF441, ZNF488, PAX4, JAZF1, ATP5MK, PANX2, NXPH3, IFIT1, CDH22, IER3IP1, EMC2, OPCML, KLHL41, DAPK2, INPP4B, MAP3K5, STAC, RBM3, HMGCLL1, CSRP1, ZBTB41, GAST, CD6, HFM1, PLD6, PLEKHH2, TOP1MT, DNAJB9, LRRCC1, SCGB2A1, MUC13, LIPC, HMMR, KCNQ3, JMJD1C, ADARB2, IL10RA, NECAB2, IL17RB, PGAP1, SNAP91, PRR15, PIR, ITGB3BP, MIOS, ENPP5, FBXO8, TBC1D23, CCDC198, KLF10, ZNF654, SESN1, HMGN5, LYSMD3, SLITRK6, RAP1B, SDK2, KDM6B, CDC37L1, PNMA6A, SLF1, LXN, ACTR6, AKR1C2, MOSPD2, DOCK6, RETREG1, ACTR3C, NEDD4, BORCS7, DOCK5, ORC5, MAPK12, SEMA7A, LGALS2, ATF3, MB21D2, MMP2, MYL5, NR4A1, BHLHE41, INTS8, ZNF107, HPGD, CCDC183, ZDHHC23, KCNJ2, CDKN1A, NCAPG, SC5D, GRAMD1C, MED21, ZNF628, CYP3A5, KIF18A, RNF208, NTN1, CPNE7, DNAJB14, EIF3C, FAM114A1, MARVELD1, BBS10, PLEKHO1, UBE2QL1, MSS51, PROX1, DNAJC27, OMA1, DIRAS2, LRR1, PIBF1, PXK, CIP2A, BTNL9, SLC7A7, GLCCI1, SPDYE6, ELOVL6, EGR3, TXNIP, ZNF77, HEATR5A, CDH23, PDE1A, SLC6A17, CLDN1, LENG1, PIGP, LMO1, EIF4A1, NAPEPLD, DDIAS, ARID5A, CBARP, ZIK1, TMED7, SYT9, PLSCR4, SGMS2, FAM135A, TNFSF10, RPGRIP1L, ADH6, FANCB, OAS1, EGR4, COX16, ADAP2, RASD1, KCTD6, PDCL3, SAMD9, TTK, DEPDC1, CYP39A1, TMEM267, DUSP15, ANXA2, HAL, TMED5, TIGD7, ME1, FAM111A, ETAA1, UAP1L1, TBCK, PNPLA7, RASA4, TM4SF5, SPOCK2, CHST11, XK, KCNJ16, LAD1, TACC2, F5, CCDC90B, GPATCH3, POLQ, TRIB1, BMI1, BAALC, TIMP1, SULF1, GPR27, NEBL, SPON1, CREG1, DAPL1, PIGF, ZNF703, CIART, CDH4, FAM53B, IRX2, AMBP, STARD4, PPP2R2C, ZNF277, ENDOD1, SPRY1, CCDC34, ORC4, PANK1, SNAP25, ZFP3, JUND, TSHZ3, RTN4RL2, ASPM, CCNA2, ADGRG1, NUAK1, RAB3C, PFKFB3, MAP2K6, SMLR1, ZNF10, HSD17B14, RXRG, LAMB3, TCEA3, SLC6A2, DACT1, GHR, EGR1, CLRN3, TSEN15, NCS1, HIGD1A, MOSPD1, G6PC2, TENT5B, PBK, SLC46A3, SRF, DHPS, G2E3, MAP9, LZTS1, LRRC40, NPTX2, YEATS4, C5, CATSPERG, CTNND1, ZNF92, ANXA13, TEX15, IGDCC3, CEBPB, SOX6, OTUD1, CRIM1, ANKRD46, MPC2, STC2, TIMP3, MTARC2, NEIL3, STIL, SMIM8, TEF, CACNG5, C18orf54, FAM229B, PLD1, FOSB, FPGT, ADAMTS9, RAB3IL1, PAPOLG, KLHDC8A, DDX60L, COL4A2, NRSN1, DUSP1, UACA, TRAM1, ARRDC4, TFF3, ZBED11, MRPL1, DUSP5, SLC18A2, TPH1, CASKIN1, LRP4, CCDC18, CHRNA1, CCDC85A, SMIM10L1, SEMA5A, ST8SIA5, BTG2, BET1, GABARAPL1, HOPX, ASF1A, RCHY1, ASIC3, TAS1R3, GEM, RBM19, SLC8A3, SHISAL1, SHISAL2B, ZNF22, NAA30, PAQR6, SLC35A1, FOS, APOL6, TRMT1, IER3, SLC10A7, REPS2, H2AC11, CHRNA5, MIS18A, FAM111B, MS4A8, SYNJ1, AMDHD1, RAB27B, MMP14, AMDHD2, PEG10, ALOX12B, SLC6A4, PRC1, RAB9B, SEPSECS, EBLN2, F3, RPL41, MINPP1, SHC3, JUNB, FBP1, MAGI3, PPP1R15A, PRKACB, ZFP36, FGB, ZNF772, RXFP3, CEPT1, SIRPA, ATF7IP2, ZNF14, RHOB, RTN4R, H2AC6, ARHGDIB, GUCY1B1, TMA7, KIF20B, EFCAB7, ODAD4, TMEM167A, GRB10, UBXN10, ELMO1, DEPTOR, PER1, DPEP1, BORA, GAREM2, SFTPA1, GDAP1L1, PLXNC1, SYT4, FBXL5, BRSK1, DNPEP, NQO1, MTERF3, GOLT1B, IGFBP5, GPX2, ANO9, DUS3L, ALG6, DGKG, SCN7A, CSRNP1, BCL2L10, SLC40A1, SLC44A3, LYPLAL1, LRRC75A, NR1D1, RUNDC3B, AASS, SCN9A, SEL1L3, BHLHE40, AK6, LDLRAP1, RANGRF

Column: 12276_2024_1380_MOESM1_ESM.xlsx-DEG_OE_PC-Symbol
Genes (428): PIR, STIL, CACNG5, CCDC198, CLCN7, AK6, PLEKHO1, RNF39, JUN, PFKFB3, ENPP5, EMC2, BBS10, PRR15, LIPC, PPP1R15A, POT1, SLCO4C1, AASS, ADH6, RUNDC3B, FGB, MAGI3, RXRG, PPP1R11, AMDHD1, PANX2, CDH22, CHRNA5, OAS1, GUCY1B1, LRRC40, ARHGDIB, PLD6, MMGT1, MLLT3, NR4A1, PNPLA7, CPNE7, SNAP25, LMO1, CBARP, RAB3IL1, FBP1, ST8SIA5, REPS2, PRC1, ITGB3BP, MAP9, IGDCC3, CCDC183, RPGRIP1L, SHISAL1, EBLN2, NAA30, MOSPD2, ZNF628, GJC2, SNAP91, ELOVL6, PEG10, CCNA2, ANXA2, IFT46, SEMA7A, FN1, ELMO1, FAM114A1, GEM, ME1, TEF, RAP1B, NR1D1, GPATCH3, CIART, PARP14, TIMP3, BHLHE41, UBALD1, SEL1L3, CHST11, TIMP1, POLQ, DAPK2, TSHZ3, KCNJ16, PDE1A, EFCAB7, PSMA1, LXN, MED21, EME2, HIGD1A, FAM135A, F3, SLC18A2, SRF, NECAB2, FAM111B, DNPEP, RAB9B, MARVELD1, AMDHD2, INTS8, ORC4, DEPTOR, ADGRG1, C2CD2, PGAP1, KLHDC8A, RTN4R, RCHY1, STC2, CD6, SERP1, ANXA13, JUNB, TRMT1, GOLT1B, NQO1, G6PC2, DPEP1, ACTR6, BORCS7, COX16, IGFBP5, KCNQ3, NRSN1, TBCK, SLC40A1, ARID5A, MOSPD1, ZNF404, TMED5, ZNF488, DPY19L4, H2AC11, TMEM267, SULF1, SYNJ1, PANK1, SLF1, HMGCLL1, KIF18A, SDK2, SOX6, EIF3C, OTUD1, FOSB, RASD1, CDH23, COL4A2, ATP8B1, SLC46A3, PNMA6A, TCEA3, MT-CO1, FANCB, MYL5, MAOB, LZTS1, RXFP3, FBXO8, MB21D2, GAST, UACA, TM4SF5, NTN1, PIGP, ZNF441, PLXNC1, SAMD11, PPP2R2B, SMLR1, ZDHHC23, GRB10, ZNF107, MIS18A, MS4A8, ACTR3C, DEPDC1, LRP4, ZNF10, PLEKHH2, ATF3, FGD6, DGKG, RPL41, PLSCR4, GABARAPL1, XK, EGR1, TPH1, CEBPB, SH3BGRL2, LYSMD3, YEATS4, BCL2L10, RETREG1, TRAM1, HFM1, UBXN10, ASIC3, SPDYE6, TEX15, DUSP1, TENT5B, FBXL5, AMBP, MINPP1, ADAP2, ANKRD46, DUS3L, TMA7, C5, SYT4, KLF10, RANGRF, ZNF14, PER1, SMIM10L1, ZFP3, IFIT1, NEIL3, SPOCK2, HPGD, MMP2, SPRY1, NXPH3, MTARC2, SHISAL2B, CEPT1, PRKACB, KCTD6, JUND, SLC45A2, STARD4, RASA4, HMMR, RBM3, FAM229B, MIOS, RTN4RL2, SEPSECS, ZBED11, TAS1R3, LDLRAP1, FAM53B, SLC6A2, KLF12, SDHD, CREG1, ALG6, UAP1L1, CBX4, MT-ND1, CYP39A1, GDAP1L1, CLDN1, SIRPA, MTERF3, SESN1, KCNS3, PXK, GAREM2, NEDD4, CCDC34, SULF2, ATP5MK, IER3IP1, MIEF2, SLC7A7, ENDOD1, PAPOLG, SC5D, LAD1, RBM19, EGR3, SEMA5A, SLC10A7, ANO9, CHRNA1, ZNF703, ZNF77, LRRCC1, MRPL1, SCGB2A1, USP44, CDKN1A, KLF4, CASKIN1, GPR27, SFTPA1, OMA1, KLF6, DUSP15, MAPK12, NPRL3, IRX2, DUSP5, UBE2QL1, NAPEPLD, BMI1, DNAJB14, NCS1, TOP1MT, RNF208, PAX4, CYP3A5, ZNF92, SCN7A, H2AC6, TBC1D23, G2E3, RAB27B, LAMB3, RHOB, DAPL1, HMGN5, ODAD4, ETAA1, OPCML, IL17RB, SLC6A4, PPP2R2C, TNFSF10, LRRC75A, MUC13, DOCK6, LENG1, JAZF1, TXNIP, CSRNP1, ATG4C, CHPT1, ZFP36, F5, CLRN3, MSMO1, BTNL9, CRIM1, LYPLAL1, ILDR2, SLC44A3, ZNF772, SMIM8, SLITRK6, IL10RA, LGALS2, PIGF, GRAMD1C, H2AC15, NCAPG, ADAMTS9, CYSRT1, C18orf54, TTK, HEATR5A, DOCK5, NEBL, SLC6A17, DNAJC27, CTNND1, SHC3, ZIK1, BORA, DHPS, APOL6, INPP4B, SAMD9, CCDC85A, PROX1, ARRDC4, CATSPERG, MAP2K6, TMEM167A, CIP2A, NPTX2, ORC5, TSEN15, TRIB1, TIGD7, STAC, CDC37L1, KLHL41, PBK, LIN7A, GNAQ, NUAK1, SCN9A, GLCCI1, PIBF1, KIF20B, CCDC90B, SPON1, GHR, DDX60L, HAL, ZNF22, HOPX, MPC2, EGR4, ZBTB41, CCDC18, TACC2, PLD1, BAALC, DIRAS2, SYT9, SLC8A3, TFF3, BET1, ZNF654, SNX3, SLC35A1, FAM111A, BHLHE40, PDE5A, NDUFC2, ASF1A, CDH4, AKR1C2, GPX2, HSD17B14, FPGT, SGMS2, RAB3C, CSRP1

Column: 12276_2024_1380_MOESM1_ESM.xlsx-COMMON_KD-UP_and_OE-DOWN-86_common_elements_in_kd-up_and_oe-down
Genes (81): OPCML, HSD17B14, PNMA6A, STC2, UBE2QL1, GAREM2, KLF4, ARID5A, EGR3, BRSK1, SPON1, LRP4, CIART, CRIM1, ST8SIA5, GDAP1L1, BHLHE40, SRF, MSS51, GEM, SHISAL1, CATSPERG, MMP14, AMDHD2, SAMD11, ADAMTS9, PLD6, BHLHE41, SULF2, G6PC2, RXRG, PAX4, ZNF628, DNPEP, CHRNA1, ZNF703, FOS, ARHGDIB, KCNQ3, EIF4A1, PAQR6, F3, JUN, CHST11, DUSP1, CBX4, CLCN7, PNPLA7, DUS3L, CCDC85A, CACNG5, IRX2, PFKFB3, RXFP3, CPNE7, IGFBP5, KLHL41, UBALD1, TENT5B, PER1, LDLRAP1, AASS, SLC6A2, PLEKHO1, TEF, DGKG, ZFP36, RTN4RL2, KLF6, NR1D1, UAP1L1, DACT1, MMP2, FOSB, KDM6B, RAB3IL1, SLC45A2, SLC18A2, CBARP, ATF3, CASKIN1

Column: 12276_2024_1380_MOESM1_ESM.xlsx-COMMON_KD-DOWN_and_OE-UP-109_common_elements_in_kd-down_and_oe-up
Genes (101): LIN7A, STAC, FBP1, TAS1R3, TSHZ3, PLSCR4, GAST, SGMS2, XK, CSRP1, ANXA13, ACTR3C, CDKN1A, CREG1, SMLR1, GPX2, TEX15, SLC44A3, MARVELD1, SIRPA, AMDHD1, INPP4B, ENDOD1, IL17RB, MB21D2, ARRDC4, PRR15, LAMB3, ZNF441, TXNIP, SH3BGRL2, FAM111A, GUCY1B1, KCTD6, ADH6, DDX60L, TM4SF5, GJC2, SYT4, CCDC34, TMEM45B, GRAMD1C, SESN1, F5, HAL, MTARC2, CAPN5, ILDR2, PEG10, MS4A8, ZIK1, ELOVL6, NQO1, BCL2L10, CCDC198, KCNS3, MAOB, REPS2, ANXA2, ZNF488, PLXNC1, MLLT3, ATP8B1, FGB, NXPH3, TIMP1, TNFSF10, SCN9A, USP44, PLD1, PDE1A, RUNDC3B, PIR, SLC40A1, FAM53B, IFT46, PPP2R2B, SLC6A4, SCN7A, TFF3, LMO1, LRRC75A, SEL1L3, POLQ, SLC8A3, KCNJ16, PANX2, RAB27B, NDUFC2, PPP2R2C, ME1, BAALC, SHISAL2B, DOCK5, FAM114A1, RETREG1, SLC6A17, HMGCLL1, SCGB2A1, GPR27, AKR1C2
